Paper: PMC6563615
Source: Rummagene, which extracts columns of genes from supplementary tables. Genes are given as human symbols even where the study used another organism, and not in the table's order.

Column: NIHMS1526527-supplement-dataset_2.xlsx-Sheet1-migratory_MDAMB231_down; NIHMS1526527-supplement-5.xlsx-Sheet1-migratory_MDAMB231_down
Genes (749): ABCA1, ABCA2, ABCA7, ABCG1, ABHD18, ABHD8, ABTB1, ACAD10, ACADS, ACADVL, ACBD4, ACCS, ACKR3, ACOT8, ACSF2, ACSS1, ADAM28, ADAM8, ADCK5, ADGRD1, ADM, AGR2, AHI1, AIP, AK9, AKR1B1, AKR1C2, ALDH3A1, ALDH3B1, ALDOC, ALKBH7, ALPP, AMY2B, ANG, ANGPTL2, ANKRD13D, ANKRD65, ANKRD9, ANKZF1, ANO9, ANXA8, AOAH, AP1G2, APBB3, APCS, APOA1, APOBEC3G, APOE, AQP3, AQP5, AQP6, ARHGAP24, ARHGAP25, ARL4D, ARMCX4, ARMH1, ARSA, ASB13, ASB9, ASIC1, ASS1, ATG16L2, ATOH8, ATP2B2, AVPI1, B4GALT7, BAZ2B, BCAM, BCAS3, BCL3, BDH2, BEND3, BHLHE41, BOLA1, BTG1, C11orf71, C11orf86, C16orf86, C1R, C20orf96, C21orf58, C8orf58, C8orf82, C9orf152, CA12, CA14, CA2, CA9, CALCRL, CALHM3, CAPN8, CARMIL1, CBX8, CCDC106, CCDC148, CCDC157, CCDC24, CCDC40, CCDC61, CCL2, CCL26, CCNG2, CCS, CD14, CD34, CD83, CDH16, CDK10, CDK18, CDK19, CDK5RAP3, CDKN1C, CDON, CEBPD, CERS4, CHST12, CHST2, CITED1, CITED2, CLDN2, CLIC3, CMYA5, CNKSR1, COL12A1, COL1A1, COL1A2, COL4A5, COL9A2, COL9A3, COQ8B, CPE, CPEB2, CPT2, CPVL, CRACR2B, CREB3L4, CRELD1, CRIP2, CRTAM, CSF1, CST4, CTH, CTSA, CTSD, CTSF, CUEDC2, CUL9, CUZD1, CX3CL1, CXCL1, CXCL11, CXCL2, CYB5D2, CYP1B1, CYP3A5, CYP3A7, CYS1, CYTH4, DAPK2, DBNDD1, DBP, DCAF15, DDIT4, DDIT4L, DDO, DENND2D, DEPP1, DEPTOR, DIPK1B, DIRAS3, DIXDC1, DNAH11, DNASE2, DOC2A, DOK4, DPP7, DRAM1, DRC12, DTX3, DUOXA1, DYNC2I1, DYNC2LI1, EBI3, ECHDC2, EDN2, EDNRB, EFEMP2, EFNA1, EGLN3, EHHADH, ELF3, ELMO3, ENDOV, ENGASE, ENKD1, ENO3, ENTPD4, EPHX1, EPOR, EPSTI1, ETFB, EZH1, FA2H, FAM13C, FAM20C, FAM234A, FBLN7, FBXL6, FBXL8, FBXO2, FBXO44, FBXW4, FBXW9, FCGRT, FCHSD1, FCSK, FDXR, FGFBP1, FHIP2B, FKBP8, FMO4, FN1, FNDC10, FOS, FOSB, FOXQ1, FOXRED1, FPR1, FRAT1, FRY, FST, FUCA1, FUT2, FZD5, GAA, GADD45G, GALE, GALK1, GALNT12, GBGT1, GBP2, GBP4, GDF15, GET1, GFAP, GFI1, GGT1, GHDC, GLI4, GLT8D1, GNPTG, GPR143, GPR37, GPRASP1, GPRC5C, GPX2, GRB7, GRIP2, GRN, GRTP1, GSN, GSTK1, GSTM4, GTF2IRD2, GUSB, H1-2, H2AC6, H2BC21, H2BC5, HAS3, HAUS5, HELZ2, HEXD, HEXIM1, HEXIM2, HGFAC, HHIPL2, HLA-C, HMGCL, HOOK2, HPN, HPS6, HS3ST3B1, HSD11B1L, HSD3B1, HSF4, HSPA2, HTRA1, HTRA3, HYAL2, IBTK, ICA1, ICAM1, ICAM5, ID1, ID2, IDO1, IFI35, IFIT1, IFIT2, IFIT3, IFITM1, IFNGR1, IGFBP6, IGSF8, IKBKE, IL10RB, IL17RC, IL2RG, IL6, IMPA2, INHA, INPP5E, INSL4, IQSEC2, IRF2, ISG20, ISM2, ISYNA1, ITFG1, ITGA10, ITM2B, JUP, KAZALD1, KCNE4, KCTD18, KLC4, KLF2, KLHDC8B, KLHL12, KLHL24, KLHL35, KLKB1, KLRC1, KLRC2, KLRC3, KNDC1, KRABD2, KRCC1, KRT17, KRT86, L3MBTL1, LAMA3, LAMA5, LDHD, LGALS12, LGALS3BP, LHFPL4, LHX6, LIPH, LNX1, LOX, LOXL4, LPAR5, LRG1, LRRC40, LRRC7, LRRC73, LRRC75B, LRRN3, LRSAM1, LRTOMT, LSP1, LTBP4, MAFB, MAGED1, MAGED2, MAL, MAMDC2, MAN2C1, MAOB, MAP2K6, MAP3K8, MAP4K2, MAP6, MAPK10, MARCKSL1, MATCAP1, MATN2, MEI1, MEIOC, METTL25B, METTL27, MICALL2, MIEF2, MINDY1, MINPP1, MKNK2, MLXIPL, MMAA, MMP1, MMP13, MOV10, MPG, MR1, MRPS6, MT-CO1, MTARC1, MTG1, MUC1, MVP, MX2, MXD4, MYCBPAP, MYH3, MYLIP, MYO1F, MYPN, MYRFL, NAGLU, NARF, NDRG4, NDUFV2, NEBL, NEDD9, NEIL1, NEK11, NEK8, NEURL3, NFKBIA, NFKBID, NGEF, NGFR, NINJ1, NIPSNAP1, NLRP12, NLRX1, NMRK1, NNMT, NOMO1, NOX5, NOXA1, NPAS1, NPC1L1, NR1H3, NR2C1, NR4A1, NRBP2, NTS, NUDT14, NUDT18, NUDT22, NUDT6, NXPE4, OAS1, OBSL1, OCEL1, OMA1, ORAI3, OSBPL7, OSR2, OTULINL, P2RY6, P3H4, P4HA1, PABPC1L, PAOX, PAQR8, PARP10, PARP3, PARP9, PBXIP1, PCED1A, PCLO, PCSK4, PCYT2, PDCD4, PDE4B, PDE7B, PDK2, PDZK1IP1, PECAM1, PECR, PEX1, PEX10, PGAP2, PGBD2, PGC, PGF, PHLPP1, PHOSPHO1, PHYHD1, PHYHIP, PI16, PIDD1, PIGQ, PIP5KL1, PITPNM2, PLA2G4A, PLA2G4D, PLA2G6, PLAAT3, PLAAT4, PLD2, PLD3, PLEKHH3, PLEKHS1, PLLP, PLPP1, PLSCR4, POMT1, PPOX, PPP1R3C, PRICKLE4, PROM2, PRRG2, PSG9, PTGES, PTGS2, PTPN6, PYROXD2, RAB24, RAB37, RABGGTA, RANBP3L, RASSF4, RBM43, RCCD1, REEP2, RERG, REX1BD, RGCC, RGL3, RGN, RGS19, RGS2, RHOT2, RHPN1, RMDN2, RNASET2, RNF123, RNF144A, RNF187, RNF207, RNF215, RNF224, ROBO3, RORA, RORC, RRAD, RSPO3, RSRP1, RTKN, RTN1, RTN4RL2, RXFP4, S100A3, S100P, SAA2, SARDH, SAT1, SCARA5, SCG2, SCN1B, SCNN1A, SCRN2, SDC2, SDR16C5, SECTM1, SELPLG, SEMA3B, SEMA3F, SEMA4G, SENP8, SEPTIN4, SERPINA1, SERPINA3, SERPINA5, SERPINB1, SERPINE2, SERPINI1, SERPINI2, SEZ6L2, SGK1, SH2D6, SHFL, SHOC1, SIAE, SIGIRR, SIRT3, SLC12A8, SLC16A5, SLC1A7, SLC25A11, SLC25A29, SLC26A6, SLC29A3, SLC29A4, SLC2A5, SLC33A2, SLC34A3, SLC35B2, SLC49A3, SLC7A4, SLCO4A1, SLFN5, SLPI, SMIM14, SMPDL3A, SNAI1, SNCG, SNN, SOD2, SORBS2, SPAG4, SPATA20, SPATA7, SPDEF, SPINK4, SPINT1, SPINT2, SPIRE2, SPON2, SPPL2B, SPTSSB, SRD5A3, SREBF1, SRGAP3, SRSF12, SSBP2, SSH3, SSTR2, ST6GALNAC1, ST8SIA5, STARD10, STING1, STK25, STK36, SULT1A1, SUMF1, SUSD2, SYT12, SYT8, SYTL1, TAPBPL, TARS2, TBC1D17, TBC1D8, TBCK, TBX1, TCEA2, TCF25, TCIRG1, TCN1, TCP11L2, TENT5A, TET1, TFEB, TFF2, TFF3, TGFBI, TGM1, THAP8, THBS3, THEM6, THTPA, TIMP3, TKFC, TM2D3, TM7SF2, TMC6, TMC8, TMEM102, TMEM128, TMEM129, TMEM132A, TMEM134, TMEM143, TMEM169, TMEM175, TMEM203, TMEM38A, TMEM53, TMEM80, TMPRSS3, TMT1B, TMTC4, TNFAIP2, TNFRSF10C, TNFRSF11B, TNFRSF18, TNFRSF8, TNFRSF9, TNFSF10, TOGARAM2, TPCN1, TPD52L1, TRABD, TRADD, TRAPPC6A, TRPM4, TRPT1, TRPV2, TSC22D3, TSPAN13, TSPAN15, TSPAN31, TSPAN33, TSPAN8, TTC31, TTLL3, TUBG2, TYMP, UBA7, UBE2L6, UGT2B7, ULK3, UNC119, UNC93B1, VAMP1, VILL, VIPR1, VPS9D1, VSIR, VSTM2L, VTN, VWA1, VWA5A, WDR90, WFDC2, WNT11, XPC, YPEL1, ZAR1L, ZBTB3, ZC3H12A, ZCWPW1, ZFP14, ZFTRAF1, ZMYM3, ZNF132, ZNF16, ZNF211, ZNF287, ZNF440, ZNF446, ZNF467, ZNF554, ZNF558, ZNF563, ZNF658, ZNF692, ZNF713, ZNF724, ZNF775, ZNF776, ZNF837, ZNF879, ZSWIM4

Column: NIHMS1526527-supplement-dataset_1.xlsx-Sheet1-migratory_MDAMB231_up; NIHMS1526527-supplement-4.xlsx-Sheet1-migratory_MDAMB231_up
Caption: unsorted MDA-MB-231 cells and performed genome-wide transcription analysis using RNA-sequencing (RNA-seq). RNA-seq analysis identified 1**4**
Genes (542): ABCE1, ABCF2, ABL2, ABRAXAS2, ACER3, ACSL4, ACTR2, ADAMTS16, ADAT2, ADO, ADSS2, ADTRP, AEN, AKAP11, AKT2, ALYREF, ANAPC1, ANKRD13A, ANKRD52, ANO6, AOX1, AP1M2, AP2B1, APH1A, AREL1, ARFIP1, ARHGAP10, ARHGAP29, ARPC4, ASNS, ATF4, ATG12, ATG5, ATP10D, ATP13A3, ATP2B1, ATP9A, AURKB, AXL, B3GNT5, BAG2, BAG5, BASP1, BATF2, BCAT1, BIRC5, BLM, BMAL2, BMI1, BTBD1, BTBD3, BYSL, BZW1, C12orf43, C1orf198, C2orf69, C5orf22, CAMSAP2, CASP2, CASP3, CAV1, CBX1, CCDC32, CCDC43, CCDC88A, CCIN, CCND1, CCNK, CCNQ, CCT2, CD274, CDC6, CDCA2, CDCA8, CDK17, CDK6, CDV3, CEBPG, CENPE, CENPN, CENPO, CENPV, CEP89, CGAS, CHAC2, CHORDC1, CHST11, CHST3, CKAP2L, CKAP5, CLDN12, CLIC4, CLSPN, CMSS1, CNN2, CNOT6, CNOT7, COG5, CORO1C, CPED1, CRCP, CS, CSE1L, CSNK2A1, CSTF2T, CTNNB1, CTPS1, CXCR4, CYP51A1, DAP3, DAZAP1, DBF4, DCAF1, DCAF16, DCBLD2, DCTPP1, DDAH1, DDIT3, DDX18, DDX21, DDX31, DEPDC1, DGKI, DIPK2A, DNAJB2, DNAJC13, DNAJC7, DNAJC9, DNMBP, DRAP1, DSG2, DTD2, DTX3L, DUSP7, E2F3, EAF1, EARS2, EBNA1BP2, EIF2AK4, EIF2S3, EIF3D, EIF3J, EIF4G2, EIF5A, ELAPOR1, ELK3, ELOVL5, EMSY, ENOPH1, EPG5, ERH, ERI1, ERRFI1, EXOSC2, F3, FAM120A, FAM13B, FAM91A1, FANCB, FANCI, FBXL13, FBXO30, FCF1, FEM1C, FERMT1, FGF5, FIGN, FKBP4, FKTN, FLNB, FOSL1, FOXM1, FOXP1, FRMD6, G0S2, G3BP1, GART, GAS2L3, GATC, GCLM, GCNT2, GDI2, GFM1, GINS1, GJB3, GJC1, GLIPR1, GLO1, GLRX3, GLTP, GNA13, GNG12, GNL2, GPATCH11, GPATCH4, GPR107, GPR3, GRPEL1, GSTCD, GTPBP8, H4C3, HAUS2, HDAC9, HIPK2, HJURP, HMGA1, HMGA2, HMOX1, HSP90AA1, HSPD1, HTR1D, HYCC1, IDE, IDS, IFRD1, IFRD2, IGF2BP3, IKZF5, IL1RAPL1, IL24, IL31RA, IL6ST, IMP4, INPP5A, INTS9, IPO11, IPO7, IPO8, ITPK1, JPT1, KDM4A, KIF14, KIF1B, KIF21A, KIF3B, KLHDC10, KMT5A, KPNA4, KPNA6, KPNB1, KRAS, LBR, LCLAT1, LETM2, LIMS1, LIN7C, LMAN1, LMNB1, LMTK2, LONRF3, LPAR1, LPXN, LYSMD3, MAK16, MALL, MAP2K3, MAP6D1, MAP7D3, MAPK8, MAPRE1, MBNL1, MBOAT2, MCFD2, MDFIC, MED1, MET, METTL2B, METTL8, MFHAS1, MGLL, MICAL2, MIDN, MKI67, MKRN2, MLLT1, MPP4, MRTO4, MT2A, MTCL2, MTHFD2, MTMR1, MTPN, MTREX, MTX3, MYADM, MYEOV, MYO10, NAA15, NAA30, NAA50, NACC1, NAGS, NAPRT, NARS1, NAV3, NCAPG, NDUFAF2, NECTIN1, NEMP1, NEMP2, NEXN, NFATC2, NIFK, NIP7, NIPA1, NOB1, NOC3L, NOTCH2, NQO1, NR1D2, NRAS, NRP1, NSMAF, NT5E, NUCKS1, NUDC, NUFIP2, OBI1, ODC1, OGFOD1, OGFRL1, ORC6, OSGIN2, OTUD6B, PA2G4, PAFAH1B2, PAICS, PAK1IP1, PAK2, PAN3, PAPOLA, PAQR3, PCDHGA10, PCYT1A, PDAP1, PEA15, PFDN2, PGAM5, PIK3CD, PIP4K2A, PITPNB, PLD6, PLEK2, PLEKHF2, PLK1, PM20D2, PMEPA1, PNO1, POLE3, POLR1B, POLR1E, POLR1G, POLR2D, POLR3G, POM121C, POU6F1, PPAT, PPIF, PRKACB, PRKAR2A, PRMT2IP, PRMT3, PRNP, PRPS1, PRR11, PRRC2C, PSAT1, PSEN1, PSMC1, PSMD13, PSPH, PSTPIP2, PTBP1, PTDSS1, PTP4A2, PTPN11, PUM3, PURA, PUS7L, QPCTL, QTRT2, RAB21, RAB2B, RAB3GAP1, RAB5C, RAB8B, RABEP1, RACGAP1, RAD18, RAD23B, RAI14, RALA, RALB, RANBP1, RAP2A, RAP2B, RBM24, RBMS2, RBPJ, RFWD3, RHOC, RIC1, RIMOC1, RIMS2, RIOK3, RIOX2, RNF115, RNF138, RNF185, RPL32, RPL35, RPL7L1, RPL8, RPS29, RRP15, RRS1, RSL1D1, RUBCN, RUVBL1, SACS, SCAMP5, SCML2, SEC63, SEH1L, SEMA3E, SEMA7A, SEPTIN11, SERBP1, SERPINB2, SERPINB8, SERPINE1, SERTAD2, SET, SFN, SFXN3, SGO2, SHCBP1, SHMT2, SHOC2, SIX4, SKA3, SKP2, SLC1A5, SLC25A30, SLC35F2, SLC35F3, SLC36A1, SLC38A1, SLC5A6, SLC7A11, SLF1, SMAGP, SMC4, SOAT1, SPDL1, SPX, SRFBP1, SRGAP1, SRPK1, SRPRB, SRSF1, SRXN1, SSH1, SSR3, STAMBPL1, STARD7, STIP1, STK4, SUN3, SYNCRIP, SZRD1, TAB2, TAF13, TARS1, TBCE, TBL1XR1, TCF7L2, TDRP, TENT4B, TIPARP, TMEM64, TMEM97, TNFRSF12A, TNPO3, TOMM34, TPD52L2, TPM3, TPM4, TPP2, TPX2, TRA2B, TRAPPC6B, TRIM16, TRMT2B, TRPM2, TSPAN12, TSR1, TTL, TUBA1C, TUBA4A, TXNRD1, UAP1, UBA6, UBE2E1, UBE2I, UBE2L3, UBIAD1, UBR4, UBXN2B, UCK2, UFM1, UNC13B, USP46, UTP15, VASP, VCF1, VKORC1L1, VMA21, WDCP, WDR3, WDR36, WDR43, WDR44, WDR77, XPO6, YARS1, YRDC, YWHAG, ZBTB44, ZDHHC20, ZEB1, ZFP91, ZMPSTE24, ZNF146, ZNF24, ZNF438, ZNF473, ZNF480, ZNF532, ZNF607, ZNF664, ZSCAN12
